Paper: PMC8637411
Gene lists read by software from the paper's tables and supplementary files (Rummagene). Names were converted to human gene symbols, whatever the organism studied; row order is not kept.

Column: Table_2.XLSX-21_01_15_Scaff_Protein_Report-Unnamed_5
Caption: we identified over 1,000 other proteins, including other known heat-stable proteins, such as alpha-synuclein (**Supplementary Table 2**)  Click here for additional data file
Genes (1826): A1BG, AAK1, AAMDC, ABCF1, ABI1, ABI2, ABL2, ABLIM1, ABLIM2, ACAN, ACAT1, ACBD7, ACIN1, ACO2, ACSBG1, ACTA1, ACTA2, ACTG1, ACTG2, ACTN1, ACTN2, ACTN3, ACTN4, ACTR1A, ACTR2, ACYP1, ADAM22, ADAMTS18, ADAR, ADD1, ADD2, ADD3, ADGRL1, ADGRL2, ADRM1, AEBP1, AFDN, AFF4, AFTPH, AGAP2, AGFG1, AGRN, AHCYL1, AHCYL2, AHDC1, AHNAK, AHSG, AIF1, AIF1L, AIMP1, AJM1, AK1, AK5, AKAP12, AKAP13, AKAP5, AKAP7, AKAP9, ALB, ALCAM, ALDH1A1, ALDOA, ALDOC, ALYREF, AMER2, AMOT, AMOTL2, AMPD2, AMPH, ANAPC13, ANK2, ANK3, ANKDD1A, ANKRD13D, ANKRD24, ANKRD34A, ANP32A, ANP32B, ANP32E, ANXA1, ANXA5, ANXA6, AP2B1, AP3D1, APBA1, APBB2, APC, APC2, APLP1, APLP2, APOA1, APOA2, APOB, APOE, APOH, APP, AQP4, ARF5, ARFGAP1, ARFGAP2, ARHGAP17, ARHGAP21, ARHGAP23, ARHGAP31, ARHGAP32, ARHGAP44, ARHGDIA, ARHGEF2, ARHGEF7, ARID1A, ARK2N, ARPC5L, ARPP19, ARPP21, ASAP1, ASH1L, ASPH, ASPM, ASRGL1, ASTN1, ASTN2, ATF2, ATG3, ATN1, ATOX1, ATP12A, ATP1A1, ATP1A3, ATP1A4, ATP1B1, ATP1B2, ATP2B1, ATP2B2, ATP2B3, ATP2B4, ATP4A, ATP5F1A, ATP5F1B, ATP5F1D, ATP5IF1, ATP5ME, ATP5PD, ATP5PF, ATP5PO, ATP6V1B1, ATP6V1B2, ATP6V1C1, ATP6V1E1, ATP6V1E2, ATP6V1H, ATP8A2, ATRX, ATXN1, ATXN2, ATXN2L, AVEN, BABAM1, BACC1, BAD, BAG3, BAG4, BAG6, BAHD1, BAIAP2, BAIAP2L2, BANF1, BARD1, BASP1, BCAN, BCAR1, BCAS1, BCAS3, BCL11A, BCL2L13, BCL2L2, BCL7A, BCL7B, BCL7C, BCL9, BCL9L, BCLAF1, BCR, BEGAIN, BID, BIN1, BLOC1S2, BLOC1S3, BMPR2, BNIP3L, BOD1L1, BOLA1, BOLA2B, BOLA3, BORCS7, BRCA1, BRD4, BRINP3, BRSK1, BSDC1, BSG, BSN, BTBD8, BTF3, BTF3L4, BTK, C11orf58, C12orf43, C12orf57, C17orf100, C19orf25, C1QBP, C1orf198, C1orf50, C2CD2L, C2CD4A, C2CD4C, C2orf78, C9orf40, C9orf78, CAAP1, CAB39L, CACNA1B, CACNA1E, CACNB4, CADM1, CADM3, CADM4, CADPS, CALCOCO1, CALD1, CALML3, CALR, CALU, CAMK2A, CAMK2B, CAMK2D, CAMK2G, CAMK2N2, CAMK4, CAMKK1, CAMKV, CAMSAP1, CAMSAP2, CAMSAP3, CAND1, CANX, CAP2, CAPRIN1, CAPS, CAPZA1, CAPZA2, CAPZB, CARD11, CARHSP1, CARMIL1, CARMIL2, CARNS1, CARTPT, CASC3, CASKIN1, CAST, CAVIN1, CAVIN2, CBARP, CBL, CBR1, CBS, CBX1, CBX3, CBX5, CC2D1A, CCDC124, CCDC149, CCDC154, CCDC175, CCDC177, CCDC28A, CCDC28B, CCDC32, CCDC43, CCDC50, CCDC6, CCDC85A, CCDC86, CCDC88A, CCDC9, CCDC92, CCK, CCNY, CCP110, CCS, CCSAP, CCT2, CCT4, CD2AP, CD2BP2, CD47, CD59, CD81, CD99, CD99L2, CDC37, CDC42BPA, CDC42EP1, CDC42EP2, CDC42EP4, CDH10, CDH11, CDH13, CDH2, CDH20, CDH8, CDH9, CDKL5, CDKN1B, CDR2L, CDS2, CDV3, CELF2, CEND1, CENPF, CEP170, CEP170B, CETN1, CETN2, CFAP221, CFAP97, CFDP1, CFL1, CFL2, CGREF1, CHCHD2, CHCHD6, CHGA, CHGB, CHL1, CHMP1A, CHMP2B, CHMP4A, CHMP4B, CHMP4C, CHMP5, CHTOP, CIAPIN1, CIC, CIRBP, CISD1, CIT, CKMT2, CLASRP, CLINT1, CLIP1, CLIP2, CLNS1A, CLTA, CLTB, CLU, CLVS1, CMC1, CMPK1, CNBP, CNKSR2, CNN1, CNN2, CNN3, CNOT12, CNOT3, CNP, CNPY3, CNTN1, COA6, COL1A1, COL1A2, COL28A1, COL2A1, COL3A1, COL4A2, COL5A2, COL9A2, COPA, COPRS, COPS9, CORO1B, COX17, COX4I1, COX5A, COX6B1, COX8A, COXFA4, CPEB3, CPLX1, CPLX2, CPLX3, CPLX4, CPNE2, CPNE3, CPNE4, CPNE5, CPNE6, CPNE7, CPNE8, CPNE9, CRACD, CRACDL, CREB1, CREM, CRIP2, CRMP1, CRTC1, CRTC2, CRTC3, CRYAB, CS, CSDC2, CSNK1E, CSPG5, CSRP1, CSTB, CSTF2, CTIF, CTNNA2, CTNNB1, CTNND1, CTNND2, CTR9, CTSB, CTSD, CTSL, CTTN, CTTNBP2, CTTNBP2NL, CUTA, CWC15, CWC27, CXADR, CYB5A, DAG1, DAP, DAZAP1, DBI, DBN1, DBNDD1, DBNDD2, DBNL, DCLK1, DCTN1, DCTN2, DDA1, DDAH1, DDAH2, DDT, DDTL, DDX17, DDX23, DECR1, DEK, DENND1A, DENR, DES, DFFA, DHX9, DIP2B, DKK3, DLD, DLG3, DLG4, DLGAP3, DLGAP4, DLST, DMD, DMTN, DNAH7, DNAJB1, DNAJB2, DNAJB4, DNAJB6, DNAJB8, DNAJC5, DNAJC6, DNAJC8, DNASE2, DNM1, DNM2, DNM3, DOCK3, DOCK4, DPY19L1, DPY30, DPYSL2, DPYSL3, DPYSL5, DRAP1, DTD1, DTNA, DTNB, DTNBP1, DUT, DYNC1I1, DYNC1I2, DYNC1LI1, DYNC1LI2, DYNC2H1, DYNLL2, DYNLRB1, EAF1, EBAG9, EDF1, EEA1, EEF1A2, EEF1D, EEF2, EFHD1, EGFR, EHD3, EIF1B, EIF2A, EIF2S2, EIF3B, EIF3C, EIF3G, EIF3J, EIF4B, EIF4EBP1, EIF4EBP2, EIF4ENIF1, EIF4G1, EIF4G3, EIF4H, EIF5A, EIF5A2, EIF5B, ELFN2, ELOA, ELOB, EMD, EMILIN2, ENAH, ENO1, ENO2, ENSA, ENY2, EPB41L1, EPB41L2, EPB41L3, EPB41L4B, EPDR1, EPG5, EPN1, EPN2, EPN3, EPS15, EPS15L1, ERBB3, ERC1, ERC2, ERH, ERMN, ERRFI1, ETFB, EZR, FABP3, FABP5, FAIM2, FAM107A, FAM107B, FAM110B, FAM117B, FAM120A, FAM131B, FAM163B, FAM169A, FAM171A1, FAM171A2, FAM171B, FAM186A, FAM219A, FAM53B, FAM53C, FAM81A, FARP1, FASN, FAU, FEZ1, FGA, FGFR1OP2, FH, FHAD1, FHL3, FIP1L1, FKBP11, FKBP1A, FKBP1B, FKBP3, FLNA, FLOT1, FLOT2, FLYWCH1, FLYWCH2, FNBP1L, FOXJ3, FOXO3, FRK, FRMD4A, FSCN1, FSIP2, FUBP1, FUBP3, FUS, FXR2, G3BP1, G3BP2, GAA, GAB1, GAB2, GABBR1, GABBR2, GAK, GAL3ST4, GALNT4, GANAB, GAP43, GAPDH, GAPVD1, GARNL3, GAS7, GATAD2B, GATC, GATD3, GBF1, GCOM1, GDI1, GFAP, GFER, GGA3, GIGYF1, GIGYF2, GJA1, GLCCI1, GLO1, GLOD4, GLRX, GMFB, GMFG, GNAO1, GNAS, GNAT2, GNB1, GNB2, GNB4, GNB5, GNG2, GNG3, GNG5, GNG7, GOLGA3, GOLM1, GORASP2, GOT1, GOT2, GPALPP1, GPATCH8, GPHN, GPKOW, GPM6A, GPM6B, GPR158, GPR162, GPR37L1, GPRIN1, GPRIN2, GPRIN3, GPSM1, GRB2, GRIN2A, GRIN2B, GRIP1, GRIPAP1, GRM5, GRN, GSPT1, GSPT2, GTF2A1, GTF2F1, GUCY1A2, GUK1, H1-0, H1-10, H1-3, H1-4, H2AC20, H2AC21, H2AC6, H2AJ, H2AX, H2BC1, H2BC14, H2BC18, H2BC21, H2BC26, H2BC5, HABP4, HAGH, HAPLN1, HBA2, HBB, HBE1, HCFC1, HCLS1, HCN2, HDAC6, HDGF, HDGFL2, HDGFL3, HDLBP, HEBP1, HEBP2, HEXIM1, HEXIM2, HGS, HINT1, HINT2, HINT3, HIRIP3, HIVEP2, HIVEP3, HMGA1, HMGB2, HMGN1, HMGN3, HMGN4, HMGN5, HNRNPA1, HNRNPA2B1, HNRNPA3, HNRNPAB, HNRNPC, HNRNPCL1, HNRNPDL, HNRNPF, HNRNPH1, HNRNPH2, HNRNPH3, HNRNPK, HNRNPL, HNRNPM, HNRNPR, HNRNPU, HOMER1, HOMER2, HOMER3, HOOK3, HOPX, HP, HP1BP3, HPCAL1, HRC, HRG, HSBP1, HSP90AB1, HSPA12A, HSPA1L, HSPA2, HSPA4, HSPA4L, HSPA5, HSPA8, HSPA9, HSPB1, HSPB6, HSPD1, HSPE1-MOB4, HSPG2, HSPH1, HTATSF1, HUWE1, HYCC2, HYOU1, HYPK, ICA1L, ICAM5, IDH3A, IFT43, IGF2R, IGFBP5, IGSF1, IGSF8, IGSF9B, IKBKG, ILF3, INA, INF2, INPP5F, INPP5J, IPCEF1, IQSEC1, IQSEC2, IQSEC3, IRAG1, IRAK2, IRF2BPL, IRS2, ISCA1, ISCA2, ISCU, ITPRID2, ITSN1, IWS1, JCAD, JCHAIN, JPT2, JUND, KAT7, KAZN, KBTBD11, KCNA2, KCNB1, KCNIP2, KCNQ2, KCTD16, KCTD8, KDM7A, KGD4, KHDRBS1, KHDRBS3, KHSRP, KIAA1143, KIAA1191, KIAA1217, KIAA1549, KIAA1549L, KIAA1671, KIDINS220, KIF18A, KIF21A, KIF2A, KIF5A, KIF5C, KIN, KLC1, KLC2, KLC4, KMT2D, KRT1, KRT2, KRT3, KRT4, KRT5, KRT7, KRT72, KRT73, KRT74, KRT75, KRT76, KRT78, KRT79, KRT8, KRT81, KRT83, KRT84, KRT85, KTN1, L1CAM, LAMA5, LAMB1, LAMB2, LAMC1, LAMP1, LAP3, LARP4B, LASP1, LBH, LDHB, LEMD3, LENG1, LEO1, LETM1, LGALS1, LGALSL, LIMCH1, LIN7A, LIN7C, LINGO1, LMNA, LMNB1, LMNB2, LMO7, LMTK1, LMTK2, LMTK3, LPA, LRP1, LRPAP1, LRRC15, LRRC47, LRRC49, LRRC4B, LRRC59, LRRFIP1, LRRFIP2, LSAMP, LSM14A, LSM14B, LSM7, LSP1, LUC7L, LUM, LURAP1, LUZP1, LUZP2, LY6H, LYSMD1, LYSMD2, LZIC, LZTS3, MACF1, MAG, MAGED2, MAGI2, MANF, MAP1A, MAP1B, MAP1S, MAP2, MAP2K1, MAP2K4, MAP3K7, MAP4, MAP4K4, MAP6, MAP6D1, MAP7D1, MAP7D2, MAP9, MAPK1, MAPK1IP1L, MAPK8IP3, MAPRE1, MAPRE2, MAPRE3, MAPT, MARCKS, MARCKSL1, MATR3, MAVS, MAX, MBD2, MBNL1, MBNL2, MBP, MCAM, MCFD2, MCRIP1, MDC1, MDH1, MDH2, MDP1, MEA1, MECP2, MED1, MED29, MEF2C, MEF2D, MESD, MET, METAP2, MFAP1, MFF, MGRN1, MIA3, MICAL3, MIDEAS, MIER2, MIF, MINK1, MISP3, MIX23, MLF2, MLIP, MMRN2, MOBP, MOG, MORC4, MPHOSPH8, MPP2, MPRIP, MRPL54, MRPL58, MRPS31, MRRF, MRTFA, MRTFB, MSRB2, MST1R, MTCL1, MTCL2, MTCL3, MTDH, MTFR1L, MTPN, MTSS2, MTURN, MUSTN1, MYEF2, MYH10, MYH11, MYH14, MYH15, MYH9, MYL1, MYL12A, MYL12B, MYL3, MYL4, MYL6, MYL6B, MYL9, MYLK, MYO18A, MYO5A, MZT2B, NACAD, NAP1L1, NAP1L4, NAP1L5, NASP, NAV1, NAV2, NCALD, NCAM1, NCAM2, NCOA1, NCOA2, NCOA7, NCOR1, NCOR2, NDE1, NDEL1, NDRG1, NDRG2, NDRG3, NDRG4, NDUFA12, NDUFA5, NDUFA8, NDUFAF2, NDUFB11, NDUFB3, NDUFS1, NDUFS3, NDUFS4, NDUFS6, NDUFV3, NEBL, NECAP1, NEDD4L, NEFH, NEFL, NEFM, NEGR1, NELFE, NEMF, NENF, NES, NEXN, NFASC, NHERF1, NHERF2, NHSL2, NHSL3, NIN, NKAP, NLGN3, NME1-NME2, NMT1, NMT2, NNT, NOL3, NOLC1, NONO, NOP56, NOVA1, NOVA2, NPTN, NPTX1, NPTXR, NPY, NQO1, NRBP1, NRCAM, NRG2, NRGN, NRN1, NSF, NSFL1C, NSRP1, NTM, NTPCR, NTRK2, NUAK1, NUCB1, NUCB2, NUCKS1, NUCLEOLIN, NUDCD2, NUDT9, NUFIP2, NUMA1, NUMB, NUMBL, NUP153, NUP214, NUP50, NUP62, NYAP2, OBI1, OGA, OGFR, OLA1, OLFM1, OMG, OPCML, OPTN, ORM1, OSTF1, OTUD5, OXCT1, OXR1, OXSR1, P4HB, PABIR1, PABIR2, PACSIN1, PACSIN2, PAFAH1B2, PAG1, PAK1, PAK2, PAK3, PALB2, PALM, PALM3, PALMD, PAM, PANX2, PARK7, PASD1, PBXIP1, PCBP1, PCBP3, PCDH1, PCDH7, PCDHA5, PCLO, PCM1, PCMT1, PCNP, PCNT, PCP4, PCP4L1, PCSK1, PCSK1N, PCSK2, PDAP1, PDCD5, PDCD6IP, PDE4A, PDHA1, PDHB, PDIA3, PDLIM1, PDLIM2, PDLIM3, PDLIM5, PDS5B, PDXDC1, PDYN, PDZD11, PEA15, PEAK1, PEG3, PENK, PEX19, PFDN1, PFDN2, PFDN4, PFDN5, PFDN6, PFN1, PGAM1, PGAM2, PGK1, PGK2, PGRMC1, PGRMC2, PHACTR1, PHACTR3, PHC3, PHF3, PHIP, PHLDB1, PHPT1, PI4K2A, PI4KB, PICALM, PIKFYVE, PIN1, PIN4, PIR, PJA1, PJA2, PKIG, PKP4, PLCB1, PLCL1, PLEC, PLEKHA6, PLIN3, PLIN4, PLP1, PLPPR4, PNISR, PNMA8A, PNPO, POLR2A, PPA1, PPFIA2, PPFIA3, PPFIA4, PPHLN1, PPIF, PPIG, PPIH, PPIP5K1, PPP1R12A, PPP1R12B, PPP1R12C, PPP1R14A, PPP1R14C, PPP1R17, PPP1R1A, PPP1R1B, PPP1R2, PPP1R7, PPP1R8, PPP1R9A, PPP1R9B, PPP3CA, PPP3CB, PPP3R1, PPP4R3A, PPT1, PQBP1, PRAG1, PRDM2, PRDX1, PRDX3, PRDX4, PRDX5, PREX1, PRKAR2A, PRKAR2B, PRKCB, PRKCE, PRKCG, PRKCSH, PRKRA, PRNP, PRP4K, PRPF38A, PRPH, PRR12, PRR18, PRR36, PRRC2A, PRRC2B, PRRC2C, PRRT1, PRRT2, PRRT3, PRUNE2, PSAP, PSD, PSD2, PSD3, PSIP1, PSMB6, PSMD1, PSMD4, PSMD9, PSME3IP1, PSPC1, PSRC1, PTGDS, PTGES3, PTMA, PTMS, PTN, PTPN12, PTPRN, PTPRZ1, PUM1, PUM2, PURA, PURB, PVALB, PXN, PYM1, QKI, R3HDM1, R3HDM2, RAB10, RAB15, RAB2A, RAB3A, RAB3B, RAB3C, RAB3D, RAB43, RAB8A, RAB8B, RABEP1, RABEP2, RABL6, RAD21L1, RAD23A, RAD23B, RAI1, RAMAC, RANBP1, RANBP2, RANBP3, RAP1GAP, RAP1GAP2, RAPGEF2, RAPH1, RASAL2, RAVER1, RBBP6, RBM10, RBM15, RBM17, RBM3, RBM33, RBM39, RBM5, RBM8A, RBMXL1, RBMXL2, RBMXL3, RBSN, RCN1, RCN2, RCSD1, RDX, REEP2, RELCH, REPS1, REPS2, RERE, RETREG2, RGCC, RGS10, RGS12, RIDA, RIMBP2, RIMS1, RNF113A, ROCK2, RP1, RPH3A, RPL13, RPL22, RPL24, RPL29, RPL4, RPL5, RPL8, RPLP1, RPLP2, RPRD2, RPS19, RPS21, RPS27A, RPS28, RPS9, RRBP1, RRP1, RRP8, RSF1, RSRC2, RTN1, RTN3, RTN4, RUFY3, RYR1, S100A1, S100A13, S100A6, S100A9, S100B, SAA2-SAA4, SAFB, SAFB2, SAMD14, SARNP, SART1, SASH1, SATB2, SCAF1, SCAF11, SCAMP1, SCG2, SCG3, SCG5, SCN2A, SCOC, SCP2, SCRIB, SCRN1, SDC4, SDHAF4, SEC16A, SEC31A, SECISBP2L, SEL1L, SELENBP1, SELENOH, SELENOM, SERBP1, SERPINA1, SET, SETBP1, SETD2, SF1, SF3B2, SF3B4, SFN, SFPQ, SGIP1, SGTA, SGTB, SH3BGRL, SH3BGRL2, SH3BGRL3, SH3BP5, SH3BP5L, SH3GL1, SH3GL2, SH3GL3, SH3KBP1, SH3PXD2A, SH3RF1, SHANK1, SHANK2, SHANK3, SHFL, SHISA9, SHROOM2, SHROOM3, SIK3, SIPA1L1, SIRT2, SKP1, SLC12A2, SLC12A5, SLC19A1, SLC1A2, SLC1A3, SLC1A6, SLC25A12, SLC25A4, SLC25A5, SLC25A6, SLC32A1, SLC39A10, SLC3A2, SLC4A10, SLC4A3, SLC4A4, SLC6A17, SLC7A14, SLC7A2, SLC7A6OS, SLC8A2, SLC9A1, SLC9A6, SLIRP, SLK, SLTM, SMAP2, SMARCA2, SMARCA4, SMC6, SMNDC1, SMR3B, SNAP23, SNAP25, SNAP29, SNAP91, SNAPIN, SNCA, SNCB, SNED1, SNIP1, SNRNP27, SNRNP70, SNRPC, SNTB1, SNW1, SNX1, SNX12, SNX15, SNX18, SNX2, SNX27, SNX3, SNX30, SOD1, SOD2, SON, SORBS1, SORBS2, SORCS3, SORT1, SOS1, SOX2, SOX5, SP3, SPAG7, SPARCL1, SPATA2, SPATA33, SPECC1, SPEG, SPEN, SPINDOC, SPP1, SPTAN1, SPTBN1, SPTBN2, SQSTM1, SRA1, SRC, SRCIN1, SRFBP1, SRGAP2, SRGAP3, SRI, SRP14, SRRM1, SRRM2, SRRT, SRSF1, SRSF10, SRSF11, SRSF12, SRSF2, SRSF3, SRSF4, SRSF5, SRSF6, SRSF7, SRSF8, SRSF9, SRXN1, SSB, SSBP1, SSH1, SSH3, SST, ST13, STAC2, STAM, STAM2, STAU1, STAU2, STIM2, STIP1, STMN1, STMN2, STMN3, STMN4, STUB1, STX1A, STX1B, STX6, STX7, STXBP1, SUB1, SUCLG1, SUMO1, SUMO3, SV2A, SV2B, SVIP, SVOP, SYAP1, SYBU, SYMPK, SYN1, SYN2, SYN3, SYNGAP1, SYNJ1, SYNM, SYNPO, SYNPO2, SYNRG, SYT1, SYT2, SZRD1, TAB3, TAC1, TACC1, TACC2, TAF15, TAGLN, TAGLN2, TAGLN3, TALDO1, TANC2, TBC1D10B, TBCA, TBR1, TCEA1, TCEA2, TCEAL1, TCEAL2, TCEAL3, TCEAL4, TCEAL5, TCEAL6, TCF20, TCOF1, TCP1, TDRP, TERF2IP, TESPA1, TEX2, TFAM, TGFB1I1, TGOLN2, THEMIS, THRAP3, THTPA, THY1, TIAM2, TIMCC, TIMM13, TJAP1, TJP1, TJP2, TKT, TLK2, TLN2, TMCC1, TMCC2, TMEM131, TMEM263, TMEM38A, TMEM94, TMF1, TMOD2, TMPO, TNC, TNF, TNIK, TNIP1, TNR, TNRC6B, TNS1, TOLLIP, TOM1, TOM1L2, TOP2B, TP53BP1, TP53BP2, TPD52, TPD52L1, TPD52L2, TPI1, TPM1, TPM2, TPM3, TPM4, TPPP2, TPPP3, TPR, TPRN, TPT1, TRA2A, TRA2B, TRAFD1, TRIM28, TRIM3, TRIM5, TRIM9, TRIR, TRPM3, TSC22D1, TSC22D4, TSPAN7, TSR2, TSSC4, TTBK1, TTBK2, TTC1, TTR, TTYH1, TUBA1C, TUBA4A, TUBA4B, TUBA8, TUBAL3, TUBB, TUBB1, TUBB2B, TUBB3, TUBB4A, TUBB4B, TUFM, TXLNA, TXN, TXN2, TXNDC17, UBA1, UBA52, UBAP2, UBAP2L, UBE2L3, UBE2L5, UBE2N, UBE2V1, UBE2V2, UBFD1, UBL4A, UBQLN1, UBQLN2, UBXN1, UBXN7, UCHL1, UFD1, UFM1, UQCC2, UQCRB, UQCRH, USO1, USP33, UTRN, VAMP1, VAMP2, VAMP3, VAMP4, VAPB, VASP, VAT1L, VAV3, VBP1, VCAN, VCP, VCPIP1, VDAC1, VDAC2, VGF, VIM, VIPAS39, VPS13C, VPS51, VSNL1, VTA1, VTI1B, VWC2, VWC2L, WAPL, WASF1, WASF3, WASL, WBP11, WBP2, WBP4, WDR33, WDR44, WFS1, WIPF1, WIPF2, WIPF3, WNK1, WNK2, WRNIP1, WWC3, YAP1, YBX1, YBX3, YLPM1, YTHDC1, YTHDF3, YWHAB, YWHAE, YWHAG, YWHAH, YWHAQ, YWHAZ, YY1, ZC2HC1A, ZC3H13, ZC3H14, ZC3H15, ZC3H18, ZC3H4, ZEB2, ZFAND2B, ZFC3H1, ZFP64, ZFR, ZFYVE16, ZFYVE19, ZFYVE9, ZHX3, ZMAT2, ZNF318, ZNF609, ZNF768, ZPR1, ZRANB2, ZSCAN18, ZYX
